Paper: PMC6507066
Source: Rummagene, which extracts columns of genes from supplementary tables. Genes are given as human symbols even where the study used another organism, and not in the table's order.

Column: 40170_2019_Article_196.nxml--Protein_symbol
Caption: or “Mammary”: “Carcinoma,” “Cancer,” “Neoplasms,” or “Tumorigenesis”. In total, 36 terms were identified (March 2**4**)  Diseases associated with the no common molecules between BC genes found in DisGeNET and proteins identified as differentially expressed between MCF7Ecadvar and MCF7pcDNA3 cells. Results obtained with the DisGeNET toolECI1PSMA6PMM2GPD2HSPA9HNRNPFEML2GDI2PDIA3UBA1
Genes (28): ABCD2, ACTA1, ACTB, ALDOA, ANXA4, APEH, CLIC1, ECI1, EEF2, ERP29, G6PD, GGCT, GPD2, GRB2, HNRNPF, HPRT1, HSPA9, LDHB, LMNA, NME2, PDIA3, PDIA6, PGAM1, PMM2, PRDX2, PRDX6, SPAG1, UBA1

Column: 40170_2019_Article_196.nxml--Gene_symbol
Genes (50): ACTA2, ACTB, AKR1B1, ALDOA, ANXA4, APEH, APRT, CLIC1, CRABP2, CTSD, ECI1, EEF2, EML2, ERP29, FBP1, G6PD, GDI2, GGCT, GPD2, GPI, GRB2, HNRNPF, HNRNPH1, HPRT1, HSP90AA1, HSP90AB1, HSPA1A, HSPA1B, HSPA9, LDHB, LMNA, ME1, NME2, PDIA3, PDIA6, PGAM1, PGLS, PMM2, PRDX2, PRDX6, PSMA6, PSMB3, S100A11, SOD1, TPI1, UBA1, VCP, VIM, YWHAQ, YWHAZ

Column: 40170_2019_Article_196.nxml--Gene
Genes (10): ECI1, EML2, GDI2, GPD2, HNRNPF, HSPA9, PDIA3, PMM2, PSMA6, UBA1
